Paper: PMC13712386
Gene lists read by software from the paper's tables and supplementary files (Rummagene). Names were converted to human gene symbols, whatever the organism studied; row order is not kept.

Column: iovs-67-12-37_s001.docx-0-Harmonic
Genes (8): ATP5PF, F10, F2, F3, F5, F7, F8, F9
